Paper: PMC8683638
Source: Rummagene, which extracts columns of genes from supplementary tables. Genes are given as human symbols even where the study used another organism, and not in the table's order.

Column: MGG3-9-e1663-s001.xlsx-new-gene_identified
Caption: achromatopsia (ACHM), and variants in CACNA1F were the most prevalent cause of CSNB. Table **S1**  Table S1  Click here for additional data file
Genes (76): ABCA4 ADGRV1 AHI1 ARL6 BBS1 BBS4 BEST1 CACNA1F CDH23 CDHR1 CEP290 CERKL CHM CNGA1 CNGA3 CNGB1 CNGB3 CNNM4 CRB1 CRX CYP4V2 EYS FZD1 GNAT1 GNAT2 GPR179 GRM6 GUCY2D IFT140 INPP5E IQCB1 KCNV2 LCA5 LRP5 MERTK MFSD8 MKS1 MYO7A NDP NMNAT1 NPHP4 NR2E3 NRL NYX PCDH15 PDE6A PDE6B PDE6C PEX1 PROM1 PRPF3 PRPF31 PRPF6 PRPF8 PRPH2 RDH12 RDH5 RHO RIMS1 RLBP1 RP1 RP1L1 RP2 RPE65 RPGR RS1 SAG SDCCAG8 SNRNP200 SPATA7 TOPORS TRPM1 TULP1 USH1C USH2A VPS13B
